Paper: PMC6372631
Source: Rummagene, which extracts columns of genes from supplementary tables. Genes are given as human symbols even where the study used another organism, and not in the table's order.

Column: 41419_2018_Article_1202.nxml--Gene_ID
Caption: manufacturer’s instructions (Thermo-Fisher Scientific, Roskilde, Denmark). The first strand complementary DNA was synthesized from **1**  Primers for qRT-PCR analysisKIAA1199NKD1DKK2TNFRSF19-2Axin2ATCBB2MGAPDH
Genes (5): B2M, DKK2, GAPDH, NKD1, CEMIP
